Paper: PMC10155984
Gene lists read by software from the paper's tables and supplementary files (Rummagene). Names were converted to human gene symbols, whatever the organism studied; row order is not kept.

Column: pbio.3002072.s010.xlsx-Table_A-Unnamed_7
Caption: functions indicative of bacterial genes upstream the gene acrIF7 (Tables A and B in **S3 Data**)  AcrIF7 flaking regions.Table A. Flanking regions of AcrIF7 in diverse genomes. Table B. Diverse prophage regions carrying AcrIF7.(XLSX)  Click here for additional data file
Genes (10): DR1 BRAF NRAS RIT1 LZTR1 PTPN11 KRAS SOS1 SOS2 RAF1
